Gene lists read by software from the paper's tables and supplementary files (Rummagene). Names were converted to human gene symbols, whatever the organism studied; row order is not kept.

Genes (7): ALOX5 ALOX5AP CEACAM6 CRABP2 ITGAX LAD1 SLC2A3
Column: v1.xml-Table_3-candidate_biomarker; v1.xml-Table_4-Unnamed_0

Paper: PMC6339813
